Gene lists read by software from the paper's tables and supplementary files (Rummagene). Names were converted to human gene symbols, whatever the organism studied; row order is not kept.

Genes (18): COX4I1, SLC2A1, LDHB, HMGCS2, PDK4, CD36, LDHA, SLC22A5, CPT1B, OXCT1, COX6A2, ACAT1, BDH1, RPL5, ACADM, SLC2A4, CPT2, SLC27A6
Column: mmc1.pdf-4-Gene

Paper: PMC10864907
